Gene lists read by software from the paper's tables and supplementary files (Rummagene). Names were converted to human gene symbols, whatever the organism studied; row order is not kept.

Genes (14): ATP6V1G1 ATP6V0A2 ATP6V1E1 ATP6AP1 ATP6AP2 ATP6V1H ATP6V0D1 ATP6V0D2 ATP6V1C1 ATP6V1D ATP6V1A ATP6V1B2 TCIRG1 ATP6V0A1
Column: 41467_2025_66656_MOESM4_ESM.xlsx-Fig_3B-Unnamed_0

Genes (1983): STAM2 PEF1 RNF138 SARDH MYBBP1A STAT1 RASA1 DGCR8 CLTA RANBP2 MACROH2A1 PSMB8 ALDH7A1 HSD17B7 CEP170 ARNT MRPL20 FAM120C CDK9 DAZAP1 RAMAC MTFMT TCAF1 VPS37A OTULIN UQCR10 DNAJC10 DBR1 THOC5 NDUFA12 EXOSC4 NCAPG KSR1 IFRD1 PPFIBP1 GATAD2B HOXB6 RANBP6 GTF2H3 CMSS1 VPS51 GPRC5A AUTS2 MDN1 MRPS17 SPG21 THSD4 MAN1B1 SDHA IGF2R NXF1 DMKN PHB2 RPS6KB2 STT3B DYNC2H1 PES1 TTK CBX3 AAAS ATE1 REL PTGFRN POFUT2 ACTR10 HAUS6 BRCA2 RSL1D1 RFC3 RSL24D1 A2M ATRX ATP6V1E1 MCMBP PDCD7 MAP1B MCM7 SENP2 ZNF205 FLNA CRTC3 UBAC2 OAT WDR43 MPHOSPH8 CCNK CPSF4 ELP3 SEC13 RNMT RRM1 CHD3 USP8 DCTN2 TYSND1 CENPQ CNP DCTN5 KRT2 ZNF691 RBMXL1 RGL4 RPL7L1 WWOX UFL1 SNX6 CHLSN CSRP1 SPEN NPEPPS KIF11 PGAM5 MAP3K4 LYRM7 DHX8 RFC2 RCC1 SACS DOCK6 IDH3B ARL1 HEATR3 TLE3 SMARCA4 MRPL18 PTPN9 HBD PHGDH TCERG1 SMARCC2 LYZ CPVL UNC13A PIGT PEBP1 KRTAP3-2 RPL35A GRWD1 PREB CHD1 ARG1 IBTK KLHDC2 OSBPL11 ANGEL1 PSMD4 BRD9 SDR9C7 CYFIP1 TOM1 ARGLU1 SAV1 TMEM109 WRAP73 TFAP2A IGF2BP3 BAZ1B SPRYD7 PITX1 SUZ12 ATP6AP2 KRT14 NARS2 RUVBL2 DNAJC21 PYGL IRF2BP1 ZNF195 CSDE1 DDAH2 FAT1 RDH14 CTNND1 CTSA PCYOX1 GGCT SERPINA12 PHB1 DNAJC2 WDR82 CASP6 MRPL34 NDUFA6 SRP68 PALLD GLG1 SKIC2 RAB3GAP2 SRP14 ANKZF1 FAM120A PRPF38B METTL17 TAOK1 IL37 ATP5F1C RPAP3 GNPNAT1 CXXC1 NUDT1 MELK MYO9B NNT GMPPA PGM2 CKAP4 KDM3B PAN2 MAPK3 NFX1 IMPDH2 CAP1 CPT2 GOLPH3 MCM4 PCID2 AIFM1 PCNA ATP5MG SGPL1 SLC25A10 QPCT NT5DC2 APRT UBAP2 P3H4 KPNA3 PHF6 NDUFB3 GRPEL1 DYNC1LI2 WNK1 CSTF2 ZNF593 AIMP2 MIB1 RSBN1 SSR1 TOLLIP MYO6 TCEA1 SLC3A2 SF3B1 TGM1 CSRP2 NID1 PANK4 EXOSC10 PAF1 NASP FAM91A1 LIN28B VBP1 CYP51A1 GNL2 RBM27 IARS1 TOR1A PALS1 KRT27 MAPK14 LRRC28 MPDU1 CUL4B TMED7 CKAP5 HSPA4L CHP1 DIS3 CAPN2 HSD17B10 ABCF3 RPA1 ZNFX1 GNAI3 NXT1 PAPLN PPP4R1 P3H3 HNRNPD GDPD3 COIL P2RX3 SNCA PDCD11 UBR1 TALDO1 COMP CALCOCO1 CLPP DHRS7 PKP1 ACAT2 RAD50 ZNF771 RANBP3 DNAJA3 FHL1 H3-7 HNRNPM PRSS23 SYPL1 SUN2 SMARCA2 SS18L1 MAN2B1 CENPC MICU1 VARS2 ZNF320 MCM6 LAMP1 PCMT1 NUP88 RPLP1 CALML5 EVPL PCBD1 PBRM1 TMEM41B LEMD3 NQO2 TRIM5 RNF2 LRRC59 KRT1 LSG1 WDR74 NIPBL RBM26 TMED9 CUL7 KLHDC10 DDX21 MRPS31 SUPV3L1 CDKN2AIP ZNF629 OCRL MID1IP1 KRT78 TTLL4 MRPS7 MRPL12 GLE1 SEC62 RNGTT IQGAP1 BAIAP2 PHIP SYAP1 EFCAB5 MMS19 RBMS3 HS2ST1 NOP16 MRPL30 NAA30 ZC3H18 MTCH1 VMA21 SSNA1 RPL14 POP4 NFIX DSG1 CBX5 HOXC8 PIK3C2A PLCG1 NKAP OGT ATP5PD CASK RSF1 HMGA2 POLR1G PFDN2 AK6 NUP155 BAIAP2L1 LDB1 TBCD BAG2 BCL2L13 VPS37B FIGN ZC3H4 KYAT3 LYAR KRT19 CTPS1 PRPF39 FUCA1 KLHL27 MTDH MRPL45 CD2AP CYP21A2 ZNF146 MALT1 MRPS33 ZKSCAN8 TGFBR2 TBC1D1 TPP1 ATP1B3 CACNA2D4 COL1A1 AKAP12 NEDD8 RPL13A RPL4 FOXE3 PELO RPRD1B RIPK1 MRPL53 HMMR DHX57 ACOX1 ZSCAN26 SCAMP1 USP15 ABCD3 KRT18 SUGT1 RC3H2 CNOT11 FIP1L1 RIOK2 ZC3H3 CD81 ELP1 PSMB2 EMD AURKAIP1 TP53 UQCRH RBMS2 S100A16 RPL15 DSP SEC24D HUWE1 PTBP1 RBM23 HADH SCYL1 EIF4A2 DHX29 SCAMP4 MTF2 ATP6V0D1 WDR3 PURA NDUFA10 MAPK9 PDCD4 RHOC ATPAF2 GPRASP2 TENT2 IQGAP3 ARHGEF7 CYLD ZBTB21 ZNF787 TNRC6B KRT10 CNOT8 TIMM50 RNF10 PSMB3 RBM5 GATAD2A ASCC2 SDCBP2 TUBGCP4 CLPTM1 APEH FARP1 GADD45GIP1 KCTD21 RPL12 NOP56 MPC2 ORC3 DNAJC13 CHCHD3 KRTAP3-1 NKAPD1 TAB1 UQCRQ NOP2 KNOP1 SRPRB WDR77 NME4 NDUFS1 NEDD4 RPL38 ERLIN2 GPNMB ZWILCH ZNF667 CSE1L NARS1 ZC2HC1A WWP1 TUT4 DERL1 FHL2 WDR5 DDX47 TMEM106B DNAJB6 NEMF UXT CRTAP THAP12 ALDH5A1 KLHL26 ARFGAP2 TUBGCP3 SLC25A13 TPM1 HPSE SSBP2 NOL10 NCOA5 TAOK2 MARK1 CHD4 SEC24C MSH3 MRM3 HSP90AB1 POLR3D POGLUT3 RFC4 MYO1B CKMT1A KARS1 DAP3 PNPLA6 AKR7A2 ADNP NCCRP1 EXOC1 TOP2B ATP5MF GPX4 EMC1 MRPL50 TIPRL FCF1 PSMA1 YIPF5 MT-ATP6 GPX1 DDX52 ZG16B R3HDM1 TBL3 PGM3 SPRR2A HERC2 HELZ2 PDXP OXCT2 RBM19 PAM16 ABCB7 EEF1G RPS11 MT-CO3 PTPMT1 RPA2 SRSF5 GTPBP4 SERPINB8 SMC3 RERE TAF2 SERPINB3 PBX1 B3GALT6 ARMCX3 APOBEC3F MRPL11 SACM1L KAT7 TRMT5 SMAD2 LIMD1 TMEM229A ATP6V1A FAR1 RBBP5 SLIT2 IRAK1 GNG12 PPP3R1 UBASH3B TUFM NDRG1 HEXA PRKAA1 TXLNA SEC16A TRPS1 SKIC8 RCHY1 PLOD2 KLK7 MRPL58 SACK1B FMNL3 CEP78 LYPLA1 HNRNPL EXOSC6 KLHL22 DLX6 EIF2S2 PDPR TBCB UFD1 PRR12 KPRP MIA3 UBR4 HSPA6 CACYBP SCRIB NEU2 EVI5L STIM1 PRPF38A METAP1 VKORC1 LSM14A RBM10 DMBT1 TEX10 IGH HACD3 SUPT4H1 LRRC1 NCBP1 NVL SEC11C PSMA3 ITCH HOXB9 PSMD9 REPS1 ZNF598 ASH2L STAM CSTA SLU7 TRMU CCNT1 MRPL14 SMC1A RPP30 PPIL2 ATP6V1B2 MRPL27 MRPS35 RRP9 CCDC47 SEC61A1 APOBEC3C MRPS16 AMZ2 HEATR1 GSR HPF1 RPL27A HLA-A PUM3 ABI2 RBM33 HYOU1 FAM168A GBA1 COPG1 NBR1 ACER1 WDR46 DNAJB11 EBF3 PRADC1 PSMA6 NCAPD3 DHX38 FLII MRPS12 TTC1 RBM28 TBL1XR1 WDR12 STOML2 SPAG5 LBR SEC22B NDUFA13 ZFYVE26 CNOT12 POLR2L KLHL12 AGO4 IGF2BP2 CAD KNTC1 N4BP2L2 ZFP64 DCAF7 EIF2A GART GOLGA2 ISYNA1 ASCC1 DDOST HDAC6 WDR75 RPN1 CNBP PSPC1 POLR3A EIF2B5 MYH10 TNRC6C HLA-C MYCBP2 SAR1B BIRC2 SERPINH1 CDC23 SPCS3 DCXR HEXIM1 SP2 ATAD3A SERPINB7 TRIM27 RRP12 MARK2 POLDIP3 RPF1 RANGAP1 C1QB AK1 PRDM10 EXOSC5 WRN NIT2 LONP1 RPP38 DPF3 AFG2A DPM1 PRRC1 CAMSAP3 S100A7 ACO2 NDUFS3 POMGNT2 SLC35F5 RBM47 COX6B1 PRKDC BCOR RRS1 MSI2 ACAA2 LY6G6C EPS15 TMEM167A UBTF PDE12 AIMP1 DOCK7 CUL3 TMED5 HAL RUVBL1 MAGT1 OSBPL6 RPUSD3 PRC1 PSMB4 OGA EPB41L3 PDK3 MAPRE1 TRMT1 NPM3 MIDEAS WBP2 AGK NCOA3 PRKD2 LAGE3 VKORC1L1 NUP214 MYH9 LCN1 SCARB2 FBXO44 SSBP4 CCDC43 MFGE8 LOXL2 APMAP ALDH1L2 AP1B1 MRPL43 ARFGAP3 CASP14 CCDC137 EXOSC8 TFCP2 HLTF TRAF7 GANAB FREM2 SURF4 PTK2 PLCH1 POLE NUMA1 DDX41 ZRANB2 VARS1 CNOT9 RPIA SPOUT1 PHF3 TRIM21 PTCD3 PSIP1 GBF1 CUL2 RAB3GAP1 COPE PGRMC1 SRI COPZ1 NEK9 VEZF1 TBCE PELP1 NOP58 PPP1R10 TRIM32 NCLN NSA2 EIF4ENIF1 PM20D2 OTUD4 RPS12 PUM2 HGS LORICRIN PLBD1 NELFB CANX PRPSAP2 NOA1 CA5B CTTN KRTAP3-3 TRIP13 HRNR PLBD2 SLC25A21 CLTB KIF5B NUP160 MTA2 IPO9 SSRP1 SDAD1 SPON1 POLR1C MRPL57 HAX1 ISY1 PRKAG1 RAD23B FBXO7 SCAF8 PSMA4 MLF1 RPF2 SRRT LANCL1 MARS1 SENP3 NOL7 DPF1 SF1 RAB9A GLRX5 THEM6 NCK2 NCAPH JUN FBXO11 CACNA2D1 MRGBP CDX2 MIF IDE RBPJ MYO3B TRRAP PRMT3 ANGEL2 KRT6B GTF3C1 TENT4B NAGK APIP KIF22 FBLN5 PPP6C TXN LSM12 SMARCC1 PAN3 PHAX USP47 LMO7 TPX2 MRPL54 ARSA ZNF121 KIFC1 NUP50 REXO4 DSC3 CDKN2A RRBP1 GSTO1 B3GLCT WDR18 EHD1 ATP5ME SLC25A19 DNAJB12 FLAD1 LOXL1 GTF3C2 ZGPAT DYNC2I1 SEC24B PLRG1 CARD18 GLYR1 CENPU PDLIM4 C4orf50 WDR6 DIP2C GBE1 EZH2 FLG2 PTCD1 NKTR S100A9 AZGP1 CPSF6 PRMT6 STT3A CORO2A BKGD SRSF11 WDR26 PLEKHA5 FTSJ3 HMG20A N4BP2 SH3BP4 QSOX2 SNRPD1 CAPNS2 MDH2 PRKCI NRBP1 TASOR LSM14B BOLA2 EPS8 KLHL13 YME1L1 HMCES FGB HEXB PCMTD2 EXT2 SPART BSG RPL18 PPP5C HSPA1L NAT10 NCK1 KRT77 SYDE1 LETM1 PUS1 ALDH9A1 RAB5C HIGD2A EFEMP2 PCCB KRT5 SLC25A17 NOP53 TSPYL1 TARS2 WDR47 LGALS3BP COPS4 PHPT1 PURB ECM1 SND1 SEC31A PTPRF LRRC8C KIRREL1 NUDCD3 ATP1B1 DEPDC1B PAK1IP1 ILKAP ABCF1 XPOT ARID1A PTPRE PLSCR1 NKRF SQSTM1 LUC7L3 KRT25 SLPI CCDC59 RPS18 GLDC FAM162A POLR3B PFKM CSTF1 PSMC2 KPNA1 SNRPB IFT25 CEP85 DLD BPTF MAP7D1 BPHL EMG1 WDR11 SIRT3 LMAN1 MTHFSD PDIA6 PYCR2 MCCC1 MRI1 ERP29 ACTG1 HK1 TRIM33 XRN2 POP5 MAST2 ALDH3A2 DDX23 POLR3F LARP1B DDX3X GDA ZNF609 RPS5 CYB5R3 HEBP1 OPA1 STX7 ATP6V1G1 RRP15 PKP2 TUBB6 GTF2H4 ALDH1B1 TXNDC5 MRPL16 KDELR2 ALOX12B PABPC1 TMTC3 KIF2A ZMIZ1 UQCC1 GNAI2 EMC3 TRMT2A DIP2B ATAD1 DICER1 DAD1 MYO1E CALML3 TOMM20 SKP2 FOXRED1 RAB5B IDH1 XPC ARID1B RPS16 REXO2 CTSB PARP2 TGM3 C8orf82 POP1 LAMTOR2 POLA2 NFIA CCDC9 LRP1 LMO4 GCA CUL1 CCN1 RAB38 DNAJC11 SNX9 NDUFS8 LMNB2 RAI1 WIPI1 PPP6R2 KIF14 NECAP2 DCTPP1 KRTAP13-2 SYMPK SEC23IP MRPL10 ACTN4 DHFR UTRN HSP90B1 P4HA1 ESYT1 MRPS18B SMAD4 TRAPPC2L LIMK2 BLTP3A ZIC2 KHDRBS3 MPHOSPH10 PPP1R12A ATAD2 TOP2A SS18 LPP CTSH RTRAF NLE1 WDR33 TP53BP1 KIF1A FGG FN3K ITGB1 QPCTL CDC73 ICE1 RBM25 PGRMC2 NUP210 CPSF2 RABL6 EYA2 ALB CC2D1A MAP3K20 PRDX2 SELENOO GTF3C3 DDX42 SERPINB6 RAD21 HIC2 VPS28 SCYL2 RFC5 CNN3 TFRC ECI1 P3H1 PAICS ERMP1 ITIH1 CTSD RPS6KA3 CMPK1 TBCA NHSL3 TKT ACBD3 CENPV KPLCE SMARCAL1 TLE5 GTF2H1 PLCXD1 UTP20 TOR1AIP1 XIAP MRPL49 RAVER1 GTPBP10 GRHPR TAF5 ALDH16A1 MYO5A TTC33 SUCLG2 COPS6 ITGA2 SERPINA7 NOP9 BIRC6 ERI1 MED22 MAP2 GMPPB LRRC8A ATP6V1H CAPZB DNTTIP2 CASP3 TRIP12 SYNE2 NDUFA9 LXN ZNF768 NOL11 FNBP4 CALU KRTAP13-1 APOBEC3B CAMK2D PUF60 CDC27 ARHGEF2 TENT4A MAPK1 LEMD2 PNP TM9SF2 FAH FHL3 KCMF1 ZNF703 LANCL2 NSDHL SBF1 KLK10 MRPL37 SERPINB12 ACAD8 DPF2 OSTC HBS1L NMNAT1 MRPL44 ENAH PIGS PARS2 MCM5 DDX56 DLST CARS1 PGP WDFY1 A2ML1 STAG2 MGME1 RPL6 COPB2 TAB2 EPRS1 NR3C1 MAPRE2 MBD3 HECTD1 EBP STRN3 FOXC1 DZIP3 AGPS IQSEC1 PPIF SNRNP40 GFPT1 CBARP SSR3 RBM34 RPN2 PARP1 SLC25A1 PTPN11 TRIM28 LLGL1 TMX1 GINS3 MTPAP TTC38 DECR1 KRI1 PFAS ERCC6 CCN2 ITPKC UBA3 MAP3K7 CNDP2 DPT SMC2 DARS1 CHD1L MTA1 ANXA7 BUD13 CHD2 SDF2L1 HSPG2 PSMC4 PDXK GAA LSM10 CAPN1 ASPH CDC20 LRRC8E KPNA5 OXCT1 SMARCD1 RIF1 TIGAR SLC16A1 SLAIN2 FBXO21 IL36G NTHL1 FLNB MRPL47 MATN2 PSMA2 MTMR4 AKR1B1 RADX ZYG11B SAMD4B PPP1CC CARM1 TMED2 MRPS15 MYO1C XPNPEP1 HAGH GTPBP1 RPL31 CHERP HARS2 RC3H1 AGAP3 CIAO1 HBB CCT3 COX5A DCTN4 PCF11 VPS33A TCF20 CDK13 SLC75A1 ZNF316 SMARCB1 CPSF7 TRUB2 MRPL23 FABP5 MECP2 PPAN GYS1 PARN PSMG3 RPL7 CARHSP1 QSOX1 EXD2 NUDT16L1 DNPEP MTMR3 CPSF3 ENGASE ARAF CACHD1 MRPS14 CNOT10 UBE2O MAP4 CBR4 PSAP TBP DNMT1 PHC2 RECQL ORC2 SDR39U1 GNB2 IMMT FAF2 USP7 FLNC GCAT PPP3CA PTPN1 SMAP1 FLOT1 CAPZA1 LMF2 DIAPH1 STAT5B POLR2J AHNAK DLAT WDR36 ARIH1 GPD2 MIOS FADS2 DVL3 SUPT6H COL18A1 CLK3 ZFP1 PFDN4 URGCP CPNE3 ZNF512 MTERF1 CBL U2SURP PTBP3 COPA SPTLC1 AP2A2 RRP36 NOC4L SLC25A11 HDHD5 PDLIM1 TRIO COA3 YY2 TRIM3 SF3B2 SAMD4A MAL2 CLTC NAE1 HAUS5 TF BCS1L GLI3 SMU1 NDUFAF4 SLC35B1 STK24 RNH1 NUCB2 FUCA2 MAP7 STUB1 DOCK2 LCP1 LETMD1 USP54 SAP30BP FLT1 XRN1 S100A14 SPCS2 TBK1 TRIP6 KIF3A PARP12 PUS7 VPS45 MRPL24 ERAL1 JCHAIN RPL18A JUP RECQL5 H4C1 CRBN SMC4 FKBP15 NDUFB10 SLC25A22 RRP7A LIG3 KRT8 MT-ATP8 ZNF48 BLM ATP6V0D2 MYEF2 CLPTM1L NELFE TAF6 SP1 CUL5 IVL MRPS30 RBBP7 EYA1 SLTM LNPEP KRT81 DDA1 PRDX3 DYNC2I2 RRP8 HSPA2 AKAP8 KRT80 VTN ZNF324 PFKL ATP6V0A2 MANBA PRNP PSMB5 RANBP9 LOX SSR4 TMPO TRIM25 SDHB STMN1 NOC3L SNRPA1 NOC2L VWA8 SCAMP3 U2AF2 CORO1B PWP2 RPS23 IMPA2 ZC3HAV1 FCSK VAT1 KBTBD4 CDK12 COQ8A CYB5A TMEM41A HP1BP3 DNAAF10 KRT24 HMGCS1 DYNLT3 NCSTN ACOT9 SRFBP1 NOP14 TGM5 BANF1 PTDSS1 HNRNPU TADA2B MRPS24 NYNRIN GLB1 HELZ DBT CTCF DHCR7 ZNF7 ATG4B RELCH DERA MARF1 KRT23 CLUH AARS2 CNOT1 TAF9B PLAA ANKRD17 SLC38A1 EPB41L2 FBN2 HARS1 CELA2A MRPL51 TCOF1 IRS2 POLR1A HPS6 CHUK FARS2 TRMT6 DDX49 XRCC5 EXOC2 KCTD6 WWP2 GGH EYA4 RPL22L1 KTN1 ATL2 BRIX1 NXN THAP11 MRPS26 RNF213 SRP72 SOX2 PSMA7 ALOXE3 ZNF526 VIM CHAF1B C8orf33 LASP1 SPTLC2 S100A11 SERPINB2 PDGFC KLHL23 TUT7 MRE11 ANKRD52 CCDC8 MYCBP SBSN FANCD2 HNRNPDL EXOSC1 HTRA2 LRRC41 TSFM TUBB4A USP39 STX5 CPOX SNX18 SIN3A NDUFS2 WDCP PEX11B FAM120B DPM3 POF1B UTP18 TSG101 ATP6V1D FTO CLCC1 DNAI7 SUMF2 DDX28 GLRX SMARCE1 SLC25A4 SEPTIN2 TFG RNASE7 YLPM1 RDX IST1 PI4KA BLMH BTRC NPC2 SFPQ RPP40 UTP3 FLOT2 SPTBN1 QARS1 ACP7 NCAPD2 ATP6V0A1 CAMK2G SMARCD2 RAF1 NIP7 SREK1 ABCF2 TRMT10C AGFG1 WRNIP1 DPYSL3 CPD IGHMBP2 GNB4 WARS1 UGGT1 CIRBP CMBL MRPS23 BCKDHB H1-10 IFIT5 POLD3 MACF1 YBX2 GID8 NUP153 EPS15L1 CREBRF NOL9 RCL1 MT-CO2 PDS5A CHID1 ZNF189 ADD1 FASN UTP14A BOP1 LAMC1 ACAD11 PNO1 ATP6AP1 CERS2 GRB2 SUGP2 MON2 MRPS9 DSC1 NPLOC4 CDC37 EXOC7 RPL29 DNAJC16 PLA2G4E GTSE1 EIF6 LTF ETFA UBAC1 NCBP2 MRPS27 RAB6A TRAF2 HDAC1 TPM3 PDCL NAXE ZNF638 PAXIP1 SRBD1 GOLIM4 PITHD1 IGK BICRA DCLK1 PRDX4 FLI1 SRPK2 AP3M1 C1GALT1 SMARCA5 ALG13 PECR RPL28 PSMB1 EXOC3 ANXA11 SUPT16H MSL1 SNRPD3 DDX39A NDRG2 SNAP29 DDX27 MKI67 MOCS2 PSMB6 KHNYN GRN AP3S1 MMUT CDA RCE1 TCAIM PIP4P1 CPEB4 PRPF19 ERLIN1 MLLT11 LMAN2 LAMTOR1 YOD1 NFIB FN1 URI1 GLTP KRT9 PRIM2 TUBB2B CDSN SET CFAP54 DYNC1LI1 IKBIP UTP4 SETD1A MRPL21 BCL7C CLPX SULT4A1 CAT TTC28 HADHA MPV17L2 PITX2 SYNJ2BP ARL6IP5 NOL6 TOX4 SUFU MVK EPPK1 RBBP4 TRIM68 PSMA5 CPPED1 PSPH RFC1 BRK1 KRT71 RAB10 PIK3C3 TNPO3 KRT15 MCRIP2 RBMX2 NELFCD BRI3BP CHD7 ZC3H7B NDUFS7 EIF4E2 SMC6 SULT1A1 MRPS5 NSUN4 MED14 MDC1 CMTR1 CCT8 RBM17 ARID2 RPUSD4 CPA4 TCIRG1 MSH2 SEC11A GTF3C4 CTSV BRCC3 LTV1 TNIK PRKACB EEF1E1 PFN2 ALDH2 OGDH ABHD12 USP24 RBM12 TAF15 ZBED3 ZFC3H1 LAMTOR3 MOGS DPP3 CTSZ SPINK5 VDAC1 FKBP9 TRMT1L MAST3 PRPS1 PXDN ZNF608 CAPZA2 KRT72 WDR41 ABI1 ACP1 RARS1 AP2B1 NUP188 ACTBL2 TPR FLG ATP5MK ECH1 EHMT1 UAP1 MED12 AP2A1 HSD17B4 DDX10 PPFIA1 RBPMS ISG20L2 AHCTF1 PPWD1 C17orf75 POLR2C DYNC1H1 XYLT2 XRCC6 TM9SF3 NAPRT ANXA1 LENG8 ZBTB10 PRXL2A POLE3 BAZ1A GM2A L2HGDH IFT20 LGALS7 GSN COX7A2 CEBPZ MRPL32 ARFIP1 PPAT NOMO1 FBXW8 DDB1 KRT16 TMEM43 ZNF24 CLASP2 POLRMT MAP7D2 SMCHD1 IARS2 ADK HACL2 UNK MKRN2 MRPL41 WBP11
Column: 41467_2025_66656_MOESM4_ESM.xlsx-Fig_3C-Unnamed_0

Genes (13): ATP6V1C1 ATP6AP1 ATP6V1E1 ATP6V1B2 ATP6V1G1 ATP6AP2 ATP6V1H ATP6V0A2 ATP6V1A ATP6V1F ATP6V0D1 ATP6V0C ATP6V0A1
Column: 41467_2025_66656_MOESM4_ESM.xlsx-Fig_4A-Unnamed_0

Genes (66): MRPS21 MRPL49 MRPS10 MRPS23 MRPS30 MRPL16 MRPS7 MRPL18 MRPL10 MRPS2 MRPS27 MRPS5 MRPL30 MRPS12 MRPS24 MRPS18C MRPL20 MRPL38 MRPL50 MRPS15 MRPL37 MRPL41 MRPL4 MRPS9 MRPL40 MRPL1 MRPL32 MRPL33 MRPL17 MRPS17 MRPL22 MRPS34 MRPS22 MRPL21 KGD4 MRPS35 MRPS26 MRPL53 MRPL2 MRPL23 MRPL43 MRPL11 MRPS14 MRPL45 MRPL15 MRPL28 MRPL46 MRPL47 MRPL24 MRPS25 MRPS31 MRPS18A MRPS6 MRPL19 MRPL3 MRPS18B MRPL39 MRPL12 MRPL44 MRPS28 MRPL13 MRPL14 MRPS11 MRPL48 MRPL55 MRPL9
Column: 41467_2025_66656_MOESM4_ESM.xlsx-Fig_4G-Unnamed_0

Genes (45): MRPL27 MRPS28 MRPL9 MRPS22 MRPL45 MRPL12 MRPS21 KGD4 MRPL15 MRPL24 MRPL37 MRPS11 MRPL13 MRPL21 MRPS25 MRPL53 MRPS30 MRPS9 MRPL14 MRPS26 MRPS23 MRPL47 MRPS5 MRPL16 MRPL30 MRPS34 MRPL28 MRPL22 MRPL43 MRPL3 MRPS2 MRPL4 MRPL10 MRPL44 MRPL46 MRPL2 MRPS31 MRPL1 MRPL49 MRPL39 MRPL11 MRPL41 MRPS27 MRPS17 MRPS7
Column: 41467_2025_66656_MOESM4_ESM.xlsx-Fig_S1F-mt_ribosome

Genes (43): RPL18 RPL6 RPL8 RPL10A RPL35 RPL15 RPL26 RPL28 RPL29 RPL23A RPL12 RPL30 RPL27 RPL9 RPL19 RPL38 RPL5 RPL21 RPL22 RPL24 RPL10 RPL11 RPL31 RPL13 RPL27A RPL23 RPL37A RPLP1 RPL4 RPL14 RPL35A RPL13A RPL3 RPL7L1 RPL32 RPL17 RPLP2 RPL7A RPL36 RPL18A RPL22L1 RPLP0 RPL7
Column: 41467_2025_66656_MOESM4_ESM.xlsx-Fig_S1F-cyto-ribosome

Genes (1032): MUTYH DMGDH CYP27B1 MRPL44 CYC1 VPS13D LACTB2 SLC25A6 MRPL22 NDUFA2 MRPS6 TIMM21 STOM PLD6 LIPT1 NDUFV2 ADCK2 PRODH DARS2 GCSH SLC25A33 MCAT LYPLAL1 CRAT MTERF4 LIG3 COX14 MSRA PTCD2 ABCD1 REXO2 NDUFS7 TOMM5 ELAC2 GCDH ACCS NDUFS1 UQCRQ CROT ACSM1 RHOT2 NDUFS3 SUCLG1 MRM1 CYB5R3 SPG7 SLC25A16 AK3 TIMM44 AGK COX4I2 MICU1 NDUFS5 COX8A PYCR1 MRPS26 DMPK GUF1 CHCHD5 NDUFV1 HSD17B8 CISD3 ETFB PLSCR3 MRPL14 GADD45GIP1 NLN ADCY10 POLDIP2 PDHB SDR39U1 APEX1 MAOB PXMP4 SPHK2 BDH1 ALDH6A1 MPV17L2 MRPL36 BCL2L2 HEMK1 LYPLA1 COX20 UQCRC1 SLC25A42 DDX28 MPV17 MTERF1 UQCC4 MTG1 SLC25A24 NDUFA7 NT5M SLC25A1 MRPS31 SEPTIN4 MCUR1 SLC8B1 HSPA9 NDUFAF5 NMNAT3 TEFM CASP9 TIMM8A TIMM10 MTX3 RPUSD3 LIPT2 SLC25A3 COX10 IMMP2L NDUFAF4 MRPL17 TIMM13 SLC25A39 GLS2 SDHAF3 PTPMT1 OXA1L MRPL3 MTCH2 GCAT HAO2 ME2 SLC25A21 TMEM65 SLC25A43 BNIP3 MRPS24 MRPS33 NDUFV3 NDUFC1 NDUFA9 DGUOK LYRM2 MRPS25 SARS2 MRPS18C PMAIP1 MCEE ACAT1 COQ5 ECHDC3 ACP6 TCAIM CYP27A1 RAB24 NDUFA11 DBT DNAJC15 TMEM186 MRPL10 C6orf136 DNAJC30 GSTZ1 ARMC10 MTRF1 SPR MDH2 STARD7 OXNAD1 ETHE1 ACSM5 LIAS MARS2 ISOC2 ECHDC1 NUDT2 CYB5B CHCHD1 CA5B CYP11B2 MPST OXR1 AGXT TSFM AKR1B10 ECHDC2 ATAD1 QTRT1 GLS SLC25A23 RECQL4 SPRYD4 DNAJC4 MTG2 GLYAT ACADL PDP2 NSUN4 ACSF3 MOCS1 MTHFD2 OPA1 AFG3L2 MRPL27 OXSM LACTB SNAP29 CRLS1 HADHB NUDT6 THNSL1 C5orf63 GOLPH3 BCO2 MRPL23 ACO2 SLC25A31 NSUN2 BID BIK CHCHD4 PET117 CEP89 GDAP1 FUNDC2 MTERF2 TUFM ERAL1 CASP8 HCCS BNIP3L FBXL4 DLAT AUH SLC25A32 SLC25A19 HIGD2A HSPE1 TRMU PDHX HIBCH TIMM23 ACADSB TOMM22 ECHS1 C15orf61 LYRM9 MTERF3 NLRX1 MRPL47 PINK1 SLC25A34 MRPL30 RHOT1 MCCC2 NDUFA5 DTYMK SFXN1 AGMAT SFXN2 MRPS30 TRMT61B SDHB AASS MICU3 MRPL54 COA7 TOMM40 UCP2 PUSL1 ATPAF2 STX17 MALSU1 METAP1D HSCB ENDOG ACOT2 MRPL33 PRODH2 SUOX MRPL42 GFM2 SSBP1 SLC25A20 HARS2 PDK3 COX6B2 HADHA NDUFA3 PPIF PTCD3 BAD TK2 EXOG BAK1 CPT1A YARS2 MRPS21 CRYZ COQ9 SERHL2 TOMM34 PIF1 HADH HINT1 TIMCC RMDN1 UQCRFS1 TIMMDC1 CHPT1 PPOX ISCA1 SLC25A12 COQ2 HSDL1 FDX1 COX7B CPT1B ECH1 PYCR2 PARS2 IDH3G ABHD11 HTRA2 ACSS1 YBEY TRIT1 METTL17 RARS2 POLRMT NDUFB6 IVD LAP3 NDUFA1 TSPO NARS2 PNPT1 PTRH1 KMO PAM16 MMADHC ARG2 ATPAF1 BOLA3 BCAT2 FASTKD1 TRIAP1 OCIAD2 DAP3 D2HGDH TOP3A COA5 APOO COXFA4 MIEF2 PPM1K HDHD3 AMACR BOK ETFDH TSTD1 ABCB7 EARS2 PPTC7 SLC25A27 ETFA NAGS NIF3L1 AADAT ABCD3 MPC1L MRPL32 SLIRP FDXR NDUFAF7 GLOD4 L2HGDH PHB1 SDHD SLC25A11 ALDH1L2 MFF ACSM2B TMEM205 UQCRC2 NTHL1 MRPS27 SMIM20 VDAC2 OCIAD1 PRDX5 SOD1 QRSL1 CCDC90B FASN GTPBP6 PDE12 APOOL FAM162A BCS1L FLAD1 ME3 PDE2A MRPL46 COX7B2 PREPL GFER FUNDC1 ARMCX1 THEM4 LRPPRC GLUD1 PAICS CCDC127 SLC25A25 ARMCX6 COX15 TTC19 NIPSNAP3A HSDL2 EFHD1 MICU2 CBR4 PHB2 CDK5RAP1 AURKAIP1 UQCRH GRSF1 YME1L1 CLPP NIT2 COQ6 NDUFB10 CKMT1B TMEM70 NFS1 TFB1M MRPS2 COQ10A BCL2 MRPS18A FTH1 COX17 FKBP8 ACAD11 SUGCT TMEM14C SMIM8 DNAJC11 CKMT2 MTFR2 BAX NDUFB5 UQCRB COX5B OTC GTPBP10 NEU4 CHCHD6 CASP3 AK4 NDUFS6 DNAJC28 LYRM7 PLGRKT NUDT5 MTRFR FECH MRPL21 IDI1 MSRB2 ABCA9 FASTK MFN2 FTMT CLPB TRUB2 PCCA TIMM17A HINT3 NDUFB9 COMTD1 TRMT1 MTHFD2L GATB MRPL2 ARMCX3 SURF1 ALDH7A1 ATAD3A PDSS2 CMC4 FABP1 NT5DC2 PNKD DHRS4 IMMP1L SLC25A30 MRPL53 PUS1 MPC2 ACAD9 DIABLO AIFM2 COX11 PC ISCU NDUFB4 MRPL38 ALKBH7 ASPNAT ACSM2A ABCB8 ARL2 COX6B1 SLC25A13 SLC25A29 GPX1 MRPS16 MTPAP DUS2 IDE SLC25A5 NDUFS4 NDUFAF2 GTPBP3 GRPEL2 MRPL11 MGST3 SIRT3 NME4 STOML2 MTX1 ALAS2 IBA57 BOLA1 SOD2 PICK1 CCDC51 POLB DCXR LDHB MRPL4 PDSS1 COX16 ALDH1B1 UQCR10 SLC25A22 SLC25A47 HIGD1A IMMT AARS2 NUDT9 GLUD2 MRPS10 CHCHD2 PRDX2 MACROD1 FHIT MTIF3 MSRB3 MRPL45 TWNK ACADVL FXN ACSL6 MRPL50 NBR1 TXNRD2 MCCD1 OAT MYO19 FASTKD3 DNM1L PDK1 ABCB6 UQCC2 PCCB SCO2 TIMM22 MRPL34 SIRT5 ACOT13 NDUFB7 CHDH DHRS2 TOMM40L MRPS15 SPHKAP PRDX4 CPS1 ARMCX2 C2orf69 TMLHE COX8C MTO1 ACOT7 COA1 NDUFA8 MRPL43 ABAT LARS2 TACO1 RBFA POLG SLC25A28 ALDH3A2 GOT2 RPIA CAT MTFP1 COASY HINT2 MRPL40 PRDX3 AK2 PMPCA TDRKH ROMO1 MTRES1 ACACB UQCC1 SPTLC2 ACSL1 GPX4 MGARP TOP1MT PRKACA USP30 FAM185A MRPL19 AHCYL1 METTL4 MIMS1 GSTK1 PDHA1 COX7C SLC25A48 MTIF2 SARDH NT5DC3 DLST FAHD2A TOMM7 ACSF2 NDUFB2 DHRS7B MRPL18 BBC3 NUBPL VWA8 MRPS28 DUT PMPCB COX6A1 C8orf82 SDHAF2 CPT2 LETMD1 GLYCTK SLC25A35 MTHFD1L YRDC NGRN BCL2L10 CHCHD3 BCKDHB SLC25A4 TRNT1 TOMM20 TIMM8B BCL2L11 THEM5 SETD9 MRPS23 MRRF MECR MRPL12 ACAA1 PDK2 IARS2 HIBADH NDUFA10 HPDL DHRS1 DHODH CISD1 SLC25A38 NDUFS2 ALKBH1 SYNJ2BP ADCK5 POLG2 GPAT2 ACSM4 ACOT9 CYCS NNT BCKDHA PHYH SFXN5 MRPL9 TIMM17B PEX11B MCL1 PCK2 MRPS12 C1QBP BPHL PPA2 DBI FDPS ACLY MRPS22 MRPL51 DECR1 MPC1 CA5A MRPL15 ABCD2 NDUFB11 PGS1 MTFR1L BCL2L1 TFAM XPNPEP3 SFXN4 TMEM11 SPATA20 NIPSNAP1 MCCC1 ABHD10 LETM2 GLRX5 OGDH DHTKD1 COMT MRPS35 CYP11A1 GATC ALDH1L1 AMT TIMM10B SHMT2 PITRM1 COA4 IFI27 FAHD1 QDPR NADK2 SLC30A9 PARK7 DNLZ CMC2 CPOX NME3 GRPEL1 ABCB10 ATAD3B COA3 NFU1 PGAM5 SERAC1 MIMS2 CYP24A1 MTFMT CKMT1A CLPX MARCHF5 MRPS9 OSGEPL1 STYXL1 MMAA UCP3 SLC25A45 SLC25A53 COX7A2L SLC25A37 ECSIT MRPL28 UCP1 CLYBL PTCD1 AGPAT5 GFM1 LDHAL6B COXFA4L3 MMAB PTGR3 MGST1 MRPL24 PET100 ECI1 SLC25A36 PRELID2 MUL1 PRDX6 ARF5 RDH14 ISCA2 HOGA1 COX7A2 CYP11B1 PRSS35 WARS2 PDK4 NDUFAF3 MFN1 SDHAF1 PTGES2 SDHA TAMM41 GHITM MIEF1 MRS2 RNASEH1 COA6 EXD2 PDF TRMT10C TMEM126B NDUFAB1 SLC25A44 OGG1 BCL2A1 CHCHD7 HSPD1 MAOA SND1 COX18 SLC25A15 AKR7A2 ACACA VARS2 ALDH18A1 CMPK2 MRPL37 BCKDK SIRT4 TST ALDH5A1 PYURF AGXT2 FASTKD4 NDUFC2 GLDC OPA3 SLC25A26 MPV17L MISO1 MGME1 ADHFE1 ACOT11 KGD4 DHX30 AIFM3 MTHFS ACSS3 GRHPR COQ7 AKAP10 FASTKD2 BCL2L13 MRPL52 TIMM50 MRPL41 HEBP1 GUK1 OSBPL1A RMND1 NDUFB8 ADCK1 SLC25A40 NSUN3 COX7A1 NDUFS8 FIS1 MRPL1 TXN2 LYRM1 TRMT2B SCO1 MIPEP MLYCD ACADM ALDH2 HTATIP2 HAGH DCAKD MRPL49 METTL8 COQ3 NDUFA12 COX6C MTRF1L CMC1 COX5A ECI2 MRPL48 MAVS COQ10B COX19 PCBD2 RFK MRPL57 UQCR11 FPGS DNA2 NOA1 METTL15 AKAP1 PRIMPOL ALDH9A1 SLC25A10 SUPV3L1 PISD HSD17B10 SLC25A46 TIMM9 UNG FASTKD5 ACAD10 MRPS5 NDUFA6 LONP1 NIT1 MRPL55 TRAP1 PDHA2 TMEM126A NUDT8 MTCH1 TFB2M GLRX2 MCU DNAJC19 COX4I1 UQCC3 NME6 CBR3 PNPO THG1L SAMM50 HSD17B4 GSR SLC25A51 BLOC1S1 ACOD1 TRMT5 ACADS MRPL16 NIPSNAP3B OXLD1 MRPL13 NUDT19 VDAC3 NDUFA13 OGDHL OXCT2 PANK2 PDP1 SDSL SLC25A18 GPAM NDUFAF1 MRPL35 TARS2 ACAD8 OXCT1 TXNRD1 MRPS7 CRY1 STAR SUCLG2 MRPS18B EHHADH SCP2 EPHX2 PARL PXMP2 FOXRED1 RTN4IP1 RSAD1 PNPLA8 MRPS14 SPIRE1 COX6A2 ANGEL2 SDHC ALAS1 MIX23 PRELID1 AGPAT4 MTX2 PABPC5 SUCLA2 FARS2 TOMM20L SMDT1 LYRM4 MRPL39 CPT1C TMEM143 PDPR HMGCL HMGCS2 MRPS11 METTL5 NDUFAF6 SFXN3 TMEM177 RMDN3 NUDT13 GATM ACAA2 RDH13 MTFR1 TOMM6 MRPL20 LETM1 OMA1 NDUFB3 AIFM1 NDUFB1 SPATA19 SLC25A41 GPD2 LDHD FKBP10 SLC25A52 DNAJA3 ALDH4A1 SLC25A14 CHCHD10 MRPS34 RPUSD4 POLQ ACSM3 MRPS17 VDAC1
Column: 41467_2025_66656_MOESM4_ESM.xlsx-Fig_S2B-Unnamed_0

Paper: PMC12769673
